Source: Rummagene, which extracts columns of genes from supplementary tables. Genes are given as human symbols even where the study used another organism, and not in the table's order.

Genes (6): NOS1 NES CXCL8 SPTLC1 SLC17A1 NOS2
Column: EVA-16-1201.pdf-1-Unnamed_5

Paper: PMC10286234
